Paper: PMC10807335
Source: Rummagene, which extracts columns of genes from supplementary tables. Genes are given as human symbols even where the study used another organism, and not in the table's order.

Column: sj-docx-1-cll-10.1177_09636897241226546.docx-0-Antigen
Genes (23): ITGA6, CD200, PTPRC, MCAM, ITGB1, THY1, CD34, FUT4, CD14, PECAM1, ALCAM, NCAM1, ANPEP, VCAM1, ICAM1, CD44, CD4, CD274, CD19, NT5E, NGFR, KIT, MME
